Source: Rummagene, which extracts columns of genes from supplementary tables. Genes are given as human symbols even where the study used another organism, and not in the table's order.

Genes (30): DLG3, GGT7, ZNF711, HOMER3, DYRK1B, CACNA1F, SYP, URB1, PNMA3, HLCS, SRC, SYT5, TSPYL2, ADSL, RTL10, RTN4R, PRDM15, USP27X, OTUD5, MMP24OS, ZC4H2, C20orf203, EIF3L, SMIM45, RTL5, OSBP2, BCR, NLGN4Y, ZNF304, KCNS1
Column: elife-70779-fig8-data2.xlsx-Raw_enrichment_results-Unnamed_2737
Caption: of the adjusted p-value of each term. See also Figure 8—source data 1 and **Figure 8—source data 2**  Enrichment results of the genes in the consensus module (colored ‘turquoise’)

Genes (31): ZNF749, FGD1, KDM5D, CITED1, PSMC4, ZC3H12B, INPP5J, SLC16A8, SEPTIN3, DNMT3B, CLCN5, SYNJ1, TFF3, ARVCF, CACNA1F, MMP24, PPP6R1, SUGP2, BLCAP, ZMYM3, TTC3, BRSK1, PNMA6A, USP27X, SYS1, CHM, DRICH1, ZNF74, MRTFA, KCND1, GSS
Column: elife-70779-fig8-data2.xlsx-Raw_enrichment_results-Unnamed_2738
Caption: of the adjusted p-value of each term. See also Figure 8—source data 1 and **Figure 8—source data 2**  Enrichment results of the genes in the consensus module (colored ‘turquoise’)

Genes (30): IL11, NECAB3, BRSK1, SLC37A1, VPREB3, PIGT, ZFP92, ZNF546, MCHR1, TCF20, VN1R1, NONO, AR, IFNAR1, PABPC1L2B, TMEM184B, MMP24OS, NNAT, UQCC1, MAGED2, PPP1R3F, SCARF2, TANGO2, CLCN5, DRG1, ARMC6, NUDT10, DYRK1A, GRIPAP1, NAP1L3
Column: elife-70779-fig8-data2.xlsx-Raw_enrichment_results-Unnamed_2739
Caption: of the adjusted p-value of each term. See also Figure 8—source data 1 and **Figure 8—source data 2**  Enrichment results of the genes in the consensus module (colored ‘turquoise’)

Genes (30): UBE2S, SPAG4, WDR4, USP27X, NHSL2, SLC25A17, ZNF772, PABPC1L2A, WFDC2, RRP7A, SLC25A42, RTN4R, EIF4ENIF1, NUDT11, PJA1, MAGEH1, SLC2A11, IL11, KCNJ4, FAM133A, VSTM2L, DNAJC28, MAP1LC3A, ATP2B3, KLHL22, TFE3, MMP24, ZNF780B, PCP4, NUDT10
Column: elife-70779-fig8-data2.xlsx-Raw_enrichment_results-Unnamed_2740
Caption: of the adjusted p-value of each term. See also Figure 8—source data 1 and **Figure 8—source data 2**  Enrichment results of the genes in the consensus module (colored ‘turquoise’)

Genes (29): ACOT8, PKNOX1, PNCK, JOSD1, UBE2S, ZNF74, GGT7, RTL5, PRDM15, PRR14L, TTI1, NALF2, GART, CABIN1, ST13, BORCS8, CCDC120, GSPT2, DIAPH2, PACSIN2, ZNF549, PI4KA, UQCC1, RBM12, NAP1L2, ZNF780A, USP51, CLCN5, ZNF628
Column: elife-70779-fig8-data2.xlsx-Raw_enrichment_results-Unnamed_2741
Caption: of the adjusted p-value of each term. See also Figure 8—source data 1 and **Figure 8—source data 2**  Enrichment results of the genes in the consensus module (colored ‘turquoise’)

Genes (29): SCARF2, CCDC106, NUDT10, WDR45, SLC32A1, ZNF416, CITED1, TTLL1, CHIC1, GSS, DEPDC5, MAGED1, UBQLN2, PCDH19, ZNF628, NCAN, ADORA2A, PHF20, DNAJB7, SPAG4, DLG3, SNAP29, NPTXR, PDZD4, U2AF1, SLC5A3, TFF3, ZSWIM3, MAP3K10
Column: elife-70779-fig8-data2.xlsx-Raw_enrichment_results-Unnamed_2742
Caption: of the adjusted p-value of each term. See also Figure 8—source data 1 and **Figure 8—source data 2**  Enrichment results of the genes in the consensus module (colored ‘turquoise’)

Genes (30): YWHAH, PABPC1L2B, EPN1, KCNE2, MMP24OS, MAGIX, CCDC106, CSTF2, MCAT, NUDT11, ZIK1, RBM12, UPB1, ACTR5, EPB41L1, KLHL22, HAPLN4, MAGED4B, RRP1B, GPR173, SLC16A2, SLC37A1, CBX6, TTC9B, L3MBTL2, ZMYM3, SPIN3, P2RX6, CTSA, L1CAM
Column: elife-70779-fig8-data2.xlsx-Raw_enrichment_results-Unnamed_2743
Caption: of the adjusted p-value of each term. See also Figure 8—source data 1 and **Figure 8—source data 2**  Enrichment results of the genes in the consensus module (colored ‘turquoise’)

Genes (30): SLC7A4, TSPYL2, RANGAP1, PPP1R16B, FAM156A, TM6SF2, EPN1, ZNF335, NONO, CBX7, TRMT2B, CHAF1B, PHF20, PDXK, PI4KA, SYP, RLIM, CCNP, GSPT2, DNASE1L1, SGSM1, ZNF530, ARHGEF9, DLGAP4, WDR4, ZSCAN5B, MMP24, RFPL2, TTLL12, PABPC1L2A
Column: elife-70779-fig8-data2.xlsx-Raw_enrichment_results-Unnamed_2744
Caption: of the adjusted p-value of each term. See also Figure 8—source data 1 and **Figure 8—source data 2**  Enrichment results of the genes in the consensus module (colored ‘turquoise’)

Genes (30): SERPIND1, EPB41L1, TMEM191C, YJEFN3, SACK1D, ATP6AP1, SYNGR1, CACNA1F, GRK3, SIM2, MPPED1, ZSCAN5B, ZNF134, SYN3, NDRG3, MAGED4B, ZSCAN5A, UQCC1, GATD3, AMER1, ZC3H7B, IQSEC2, PKNOX1, NEXMIF, GPR173, PLD3, CHIC1, SLC12A5, TMEM35A, NHSL2
Column: elife-70779-fig8-data2.xlsx-Raw_enrichment_results-Unnamed_2745
Caption: of the adjusted p-value of each term. See also Figure 8—source data 1 and **Figure 8—source data 2**  Enrichment results of the genes in the consensus module (colored ‘turquoise’)

Genes (30): SEZ6L, LARGE1, DLGAP4, PPP1R3F, DSN1, ZNF582, SPAG4, ZNF551, MAGEE2, MGAT3, WNK3, U2AF1, HLCS, ZSCAN5A, TOP1, HIPK4, UBE2L3, ARMCX1, CDH22, FAM156A, SULT4A1, AIRE, SLC16A2, SNAP29, ASB12, RTL5, GDI1, CILP2, TSPYL2, TEF
Column: elife-70779-fig8-data2.xlsx-Raw_enrichment_results-Unnamed_2746
Caption: of the adjusted p-value of each term. See also Figure 8—source data 1 and **Figure 8—source data 2**  Enrichment results of the genes in the consensus module (colored ‘turquoise’)

Genes (30): ZNF667, ASPHD2, RRP1B, NDRG3, TP53RK, MIEF1, CSDC2, ARMCX3, MAGEE1, FGD1, ZNF154, PBX4, USP27X, TOM1, ZC4H2, CITED1, SPTBN4, RLIM, YPEL1, PTPRT, DYRK1A, TSPYL2, PNPLA5, SRC, UBL4A, P2RX6, IQSEC2, ZNF582, CFAP410, RBM12
Column: elife-70779-fig8-data2.xlsx-Raw_enrichment_results-Unnamed_2747
Caption: of the adjusted p-value of each term. See also Figure 8—source data 1 and **Figure 8—source data 2**  Enrichment results of the genes in the consensus module (colored ‘turquoise’)

Genes (30): SRSF6, CACNA1I, ZFP28, MAGED2, BLCAP, ARMCX2, LTBP4, ZNF14, ATRX, RASD2, SULF2, NEXMIF, MAPK1, SLC7A4, G6PD, HPS4, DSN1, AR, WNK3, KCNJ6, TRPM2, PHF20, DESI1, PABPC1L2B, PDXK, CLCN5, ZNF671, ZNF667, SAMM50, FGD1
Column: elife-70779-fig8-data2.xlsx-Raw_enrichment_results-Unnamed_2748
Caption: of the adjusted p-value of each term. See also Figure 8—source data 1 and **Figure 8—source data 2**  Enrichment results of the genes in the consensus module (colored ‘turquoise’)

Genes (28): ZFP28, ZNF93, NNAT, ADSL, PABPC1L2A, SUMO3, ZNF470, MN1, IKBKG, PCP4, TMEM191C, KCNB1, ZNF587B, PGK1, NUDT10, EPB41L1, GATD3, NUMBL, SREBF2, SRC, TRO, MAGEH1, PPM1F, TOX2, RBFOX2, ZDHHC15, PJA1, SHISAL1
Column: elife-70779-fig8-data2.xlsx-Raw_enrichment_results-Unnamed_2749
Caption: of the adjusted p-value of each term. See also Figure 8—source data 1 and **Figure 8—source data 2**  Enrichment results of the genes in the consensus module (colored ‘turquoise’)

Genes (29): DLGAP4, MAGEH1, SEPTIN3, MCHR1, NUDT11, GDAP1L1, BEX5, ZNF814, VSTM2L, ZNF280B, ZNF470, PTGIS, MAGEE2, NALF2, PRDM15, RPS6KA6, SMIM17, BLCAP, ZNF682, UBE2L3, EGLN2, RTL6, SLX9, PITPNB, CHIC1, FOXRED2, MPP1, USP51, AIRE
Column: elife-70779-fig8-data2.xlsx-Raw_enrichment_results-Unnamed_2750
Caption: of the adjusted p-value of each term. See also Figure 8—source data 1 and **Figure 8—source data 2**  Enrichment results of the genes in the consensus module (colored ‘turquoise’)

Genes (29): BRCC3, TTI1, MAGEE1, TCF20, TMSB15A, SLC16A2, ZSCAN1, SMIM17, NNAT, CACNG2, NUP50, ADARB1, ST13, DLG3, CFAP410, CYP2A6, YPEL1, ZNF835, MAGED4B, B4GALT5, UBQLN2, XBP1, APOOL, USP51, FITM2, TFF3, RSPH14, NDRG3, ZNF626
Column: elife-70779-fig8-data2.xlsx-Raw_enrichment_results-Unnamed_2751
Caption: of the adjusted p-value of each term. See also Figure 8—source data 1 and **Figure 8—source data 2**  Enrichment results of the genes in the consensus module (colored ‘turquoise’)

Genes (29): ZMYM3, SIRAL2, UBQLN2, MAPK1, PEG3, CYP2A7, ZNF66, PCBP3, DSN1, ARMCX5, RLIM, SPIN3, TRPM2, SLC32A1, VSTM2L, FAM156A, TTPAL, RRP7A, ATRX, PVALB, TMLHE, GNAZ, ZNF835, ZSCAN18, L3MBTL2, KREMEN1, ZNF711, SLC37A1, BCAS4
Column: elife-70779-fig8-data2.xlsx-Raw_enrichment_results-Unnamed_2752
Caption: of the adjusted p-value of each term. See also Figure 8—source data 1 and **Figure 8—source data 2**  Enrichment results of the genes in the consensus module (colored ‘turquoise’)

Genes (29): WDR4, PKIG, RANGAP1, RASL10A, ZNF329, SPIN3, SUMO3, GTSE1, PPM1F, PGK1, SRC, ZNF304, ADNP, NEXMIF, ZNF430, PEG3, BCR, COL6A1, DIAPH2, TSPYL2, PACSIN2, TTI1, GPRASP1, B9D2, KCTD17, ACTR5, SPRY3, SPIN2B, NONO
Column: elife-70779-fig8-data2.xlsx-Raw_enrichment_results-Unnamed_2753
Caption: of the adjusted p-value of each term. See also Figure 8—source data 1 and **Figure 8—source data 2**  Enrichment results of the genes in the consensus module (colored ‘turquoise’)

Genes (30): RPS6KA6, DRICH1, SLX9, PCDH19, SLC32A1, PPP1R16B, BLCAP, ZNF280B, SLC2A11, ZNF304, TMPRSS6, ZC3H7B, ZNF714, ZFY, IQSEC2, ATP1A3, MAGEE2, KCNK15, PKNOX1, AP1B1, CERK, GPRASP2, SPIN2B, MOCS3, ZNF544, NHSL2, TTLL1, FTCD, VN1R1, ZXDB
Column: elife-70779-fig8-data2.xlsx-Raw_enrichment_results-Unnamed_2754
Caption: of the adjusted p-value of each term. See also Figure 8—source data 1 and **Figure 8—source data 2**  Enrichment results of the genes in the consensus module (colored ‘turquoise’)

Genes (29): MAGEE1, FAAH2, TBC1D22A, MCAT, ZNF493, ERVK3-1, ARHGEF9, TEF, VPREB3, RTL5, CSTF2, ADARB1, ZNF749, PCNT, RIMS4, GPRASP3, GRIK5, ACTR5, U2AF1, SSTR3, CABIN1, SACK1D, HDX, ZNF772, NNAT, KCNG1, FGD1, RSPH14, NEFH
Column: elife-70779-fig8-data2.xlsx-Raw_enrichment_results-Unnamed_2755
Caption: of the adjusted p-value of each term. See also Figure 8—source data 1 and **Figure 8—source data 2**  Enrichment results of the genes in the consensus module (colored ‘turquoise’)

Genes (30): ZNF549, ADORA2A, CITED1, APOOL, VN1R1, GNAZ, ZNF574, IL17RA, ATRX, ZXDB, PPP1R16B, TCEAL1, TRMT2B, TTLL12, AMER1, ZSCAN22, ZNF208, CSDC2, SLC2A11, VSTM2L, TAFA5, RRP1B, YWHAB, ATP9A, PCBP3, ELFN2, TRO, TOP1, THOC5, UTY
Column: elife-70779-fig8-data2.xlsx-Raw_enrichment_results-Unnamed_2756
Caption: of the adjusted p-value of each term. See also Figure 8—source data 1 and **Figure 8—source data 2**  Enrichment results of the genes in the consensus module (colored ‘turquoise’)

Genes (30): SACK1D, ALG12, DEDD2, CABIN1, BCR, TMSB4Y, ZC4H2, SULT4A1, ZNF584, NIPSNAP1, DESI1, UPB1, PDXK, ARHGEF9, ZNF91, ZNF549, RAB9B, ZFP64, PABPC1L2B, PTPRT, ZNF711, COL6A1, TMEM121B, PDXP, TMEM35A, MAGEH1, PGK1, TOMM34, TTI1, ZNF416
Column: elife-70779-fig8-data2.xlsx-Raw_enrichment_results-Unnamed_2757
Caption: of the adjusted p-value of each term. See also Figure 8—source data 1 and **Figure 8—source data 2**  Enrichment results of the genes in the consensus module (colored ‘turquoise’)

Genes (29): ZC3H12B, TSHZ2, SYS1, GATD3, FTCD, ZNF416, MOV10L1, SLC2A11, ZNF526, GCAT, AMER1, ZIK1, NF2, RPS6KA6, DRP2, PNPLA5, ADORA2A, MEI1, ZCCHC18, SLC32A1, SRSF6, ZNF675, ZNF132, PABPC1L2A, USP51, PEX26, NAP1L3, SGSM1, TOP1
Column: elife-70779-fig8-data2.xlsx-Raw_enrichment_results-Unnamed_2758
Caption: of the adjusted p-value of each term. See also Figure 8—source data 1 and **Figure 8—source data 2**  Enrichment results of the genes in the consensus module (colored ‘turquoise’)

Genes (30): ZNF530, RADX, GSK3A, UBQLN2, PANX2, CYP24A1, AR, HDX, UPB1, DIAPH2, CABP7, GRK3, ASB12, PNPLA3, ZNF681, ARMCX1, L3MBTL1, ZNF324B, ZIK1, SPATC1L, ZC4H2, TUBA8, SREBF2, SLC16A2, ACTR5, CABIN1, AIRE, GALR3, PIGT, PTPRT
Column: elife-70779-fig8-data2.xlsx-Raw_enrichment_results-Unnamed_2759
Caption: of the adjusted p-value of each term. See also Figure 8—source data 1 and **Figure 8—source data 2**  Enrichment results of the genes in the consensus module (colored ‘turquoise’)

Genes (30): ZNF530, SAMM50, CCDC157, SGSM1, ZNF726, ZC3H12B, WFDC2, ARMCX3, ZC4H2, TMEM191B, ZNF134, TNFRSF13C, TOX2, PCNT, CFAP410, SEZ6L, PPP1R16B, DENND6B, SPIN2B, ZNF324, CIC, RLIM, ANKRD54, UPB1, RNF128, APOOL, PCDH19, SRSF6, DOK5, PJA1
Column: elife-70779-fig8-data2.xlsx-Raw_enrichment_results-Unnamed_2760
Caption: of the adjusted p-value of each term. See also Figure 8—source data 1 and **Figure 8—source data 2**  Enrichment results of the genes in the consensus module (colored ‘turquoise’)

Genes (30): IL17RA, ZC3H12B, ASPHD2, SGSM1, TBC1D8B, ZNF551, GDAP1L1, AR, ZBTB45, SBF1, PAFAH1B3, CBLN4, GRK3, TOP1, ZXDB, PARVB, L3MBTL1, NALF2, TRPM2, ZNF134, DGCR6, RNF215, BEX5, ZNF711, CSTF2, NEXMIF, SMIM45, VSTM2B, ACOT8, EIF3L
Column: elife-70779-fig8-data2.xlsx-Raw_enrichment_results-Unnamed_2761
Caption: of the adjusted p-value of each term. See also Figure 8—source data 1 and **Figure 8—source data 2**  Enrichment results of the genes in the consensus module (colored ‘turquoise’)

Genes (30): ARHGEF9, TOX2, AR, SEC14L4, PRPS1, NAP1L3, SUMO3, AURKA, ZSWIM3, C19orf12, PRR19, TRMT2B, PTPRT, ZDHHC15, MAPK8IP2, DGCR2, ZCCHC3, SEPTIN3, GRK3, TMEM121B, HPS4, ZNF671, DLG3, ZNF551, SHISAL1, SLC16A8, TMSB15A, FITM2, SEZ6L, PJA1
Column: elife-70779-fig8-data2.xlsx-Raw_enrichment_results-Unnamed_2762
Caption: of the adjusted p-value of each term. See also Figure 8—source data 1 and **Figure 8—source data 2**  Enrichment results of the genes in the consensus module (colored ‘turquoise’)

Genes (30): SRSF6, MN1, FAM133A, GDAP1L1, ZMYM3, AMER1, CTSA, MAGEE2, TSC22D3, PEX26, SHANK3, ZNF587B, NRSN2, PJA1, TMEM145, ASPHD2, CLTCL1, NALF2, TCF20, BAIAP2L2, CCNE1, TTPAL, NUP50, SLC35E4, TMEM35A, GPRASP1, ZNF154, CSTF1, SLX9, SEZ6L
Column: elife-70779-fig8-data2.xlsx-Raw_enrichment_results-Unnamed_2763
Caption: of the adjusted p-value of each term. See also Figure 8—source data 1 and **Figure 8—source data 2**  Enrichment results of the genes in the consensus module (colored ‘turquoise’)

Genes (30): ZNF335, NONO, HPS4, DIAPH2, TMEM184B, FITM2, OSBP2, PITPNB, GPRASP2, ACSL4, ZC4H2, TUBA8, FAM209B, NALF2, MAGEE1, ZMYM3, ZNF814, DRP2, ZNF671, MEGF8, TRIB3, TSHZ3, ACR, ADARB1, SERINC3, SIRAL2, L3MBTL1, RRP7A, SEPTIN5, ASPHD2
Column: elife-70779-fig8-data2.xlsx-Raw_enrichment_results-Unnamed_2764
Caption: of the adjusted p-value of each term. See also Figure 8—source data 1 and **Figure 8—source data 2**  Enrichment results of the genes in the consensus module (colored ‘turquoise’)

Genes (29): PCBP3, HPS4, CNFN, ANKRD27, NHSL2, ZSCAN1, RAE1, XBP1, PACSIN2, CSNK2A1, INPP5J, GNB1L, GPRASP3, KCNJ4, TMEM191B, ATRX, PAK3, PCDH19, ZNF587B, TTPAL, PLCXD1, GTSE1, TOX2, MN1, TIMM8A, SLC12A5, ZC3H12B, PKIG, DLG3
Column: elife-70779-fig8-data2.xlsx-Raw_enrichment_results-Unnamed_2765
Caption: of the adjusted p-value of each term. See also Figure 8—source data 1 and **Figure 8—source data 2**  Enrichment results of the genes in the consensus module (colored ‘turquoise’)

Genes (29): PKIG, ZNF814, KCNK15, PGK1, TDRD12, COL6A1, MN1, CDH22, BEX1, SRXN1, ARMCX1, JOSD1, ASMTL, DRG1, KREMEN1, TRPC5, ZSCAN18, ZMYM3, CERK, RTL10, AR, PMEPA1, PHLDB3, PITPNB, RTL5, TTLL1, DGCR6, CSTF2, GDAP1L1
Column: elife-70779-fig8-data2.xlsx-Raw_enrichment_results-Unnamed_2766
Caption: of the adjusted p-value of each term. See also Figure 8—source data 1 and **Figure 8—source data 2**  Enrichment results of the genes in the consensus module (colored ‘turquoise’)

Genes (29): XBP1, RIMS4, ZNF329, PJA1, CITED1, FITM2, TP53RK, SPATC1L, DNAL4, KCNK15, RAB22A, EIF4ENIF1, RPS6KA6, HTR2C, FAAP24, DGCR2, NONO, SCRT2, MCAT, ZNF575, BEX5, TRMT2B, RASL10A, ZSCAN1, TCEAL1, ASMT, PITPNB, TBC1D22A, ARVCF
Column: elife-70779-fig8-data2.xlsx-Raw_enrichment_results-Unnamed_2767
Caption: of the adjusted p-value of each term. See also Figure 8—source data 1 and **Figure 8—source data 2**  Enrichment results of the genes in the consensus module (colored ‘turquoise’)

Genes (29): TTLL12, PCNT, XBP1, TTPAL, RIMS4, FAM110A, PISD, PABPC1L2B, TMSB15A, STS, RAB9B, KREMEN1, TAFA5, YWHAB, ZSCAN18, NHSL2, NPTXR, TANGO2, SULF2, AP1B1, ZNF544, XRCC1, TMEM35A, VAPB, CLTCL1, GPATCH1, KLHL13, NALF2, HDX
Column: elife-70779-fig8-data2.xlsx-Raw_enrichment_results-Unnamed_2768
Caption: of the adjusted p-value of each term. See also Figure 8—source data 1 and **Figure 8—source data 2**  Enrichment results of the genes in the consensus module (colored ‘turquoise’)

Genes (29): IL17RA, CBX6, APOOL, RASL10A, KREMEN1, TIMM8A, PABPC1L2A, PRR14L, ARMCX5, KCNB1, RTN4R, GNAS, MOV10L1, DLG3, IRGQ, CITED1, MPPED1, WDR44, SERINC3, SEPTIN5, SHROOM2, NEFH, WDR88, ERVK3-1, RSPO4, ZNF329, YWHAB, ZCCHC18, TOMM34
Column: elife-70779-fig8-data2.xlsx-Raw_enrichment_results-Unnamed_2769
Caption: of the adjusted p-value of each term. See also Figure 8—source data 1 and **Figure 8—source data 2**  Enrichment results of the genes in the consensus module (colored ‘turquoise’)

Genes (29): ZMYM3, GNB1L, TMEM74B, GLA, AP1B1, SLC16A2, ZNF711, RASL10A, ZSCAN22, TMEM121B, ZNF544, CBX7, ZCCHC12, CLCN4, DEPDC5, KCNS1, KCNN4, THOC5, NAP1L2, EDN3, PKIG, SULT4A1, LRP3, TOMM34, GPRASP1, ZNF74, PPP6R2, PTGIS, RADX
Column: elife-70779-fig8-data2.xlsx-Raw_enrichment_results-Unnamed_2770
Caption: of the adjusted p-value of each term. See also Figure 8—source data 1 and **Figure 8—source data 2**  Enrichment results of the genes in the consensus module (colored ‘turquoise’)

Genes (30): NEFH, PEX26, KCNS1, GPRASP2, DIAPH2, SCARF2, LYPD5, AP1B1, SNPH, SYNGR1, NONO, ARMCX1, MAPK8IP2, NIPSNAP1, CHIC1, HCCS, ERVK3-1, ZNF584, KCNK15, LSM14B, RLIM, RTL10, B4GALT5, PIGT, SLC16A2, YWHAH, RNF128, PGRMC1, PNPLA5, GPI
Column: elife-70779-fig8-data2.xlsx-Raw_enrichment_results-Unnamed_2771
Caption: of the adjusted p-value of each term. See also Figure 8—source data 1 and **Figure 8—source data 2**  Enrichment results of the genes in the consensus module (colored ‘turquoise’)

Genes (30): SPATA2, TUBA8, ZNF45, WFDC2, ARVCF, THOC5, MSL3, PNPLA3, NF2, GPRASP3, STEEP1, NEFH, SYS1, MGAT3, PCDH19, SS18L1, FKBP1A, RLIM, NEXMIF, KLHL22, ZNF132, ARMCX3, PDCD2L, SLC16A2, SHANK3, RFPL2, TBC1D8B, ZSCAN22, NHSL2, RIMS4
Column: elife-70779-fig8-data2.xlsx-Raw_enrichment_results-Unnamed_2772
Caption: of the adjusted p-value of each term. See also Figure 8—source data 1 and **Figure 8—source data 2**  Enrichment results of the genes in the consensus module (colored ‘turquoise’)

Genes (30): ZNF324B, RLIM, FRMPD4, THOC5, ZDHHC15, ZNF584, ARMCX2, BEX1, ZNF181, PIGT, ACR, HRH3, NIPSNAP1, SAMM50, CSTF2, NKRF, BCAS4, PI4KA, ACOT8, RTL5, NEXMIF, SYN3, TMEM191B, CABP7, TANGO2, YWHAB, TSC22D3, MIEF1, ZNF222, SIRPB1
Column: elife-70779-fig8-data2.xlsx-Raw_enrichment_results-Unnamed_2773
Caption: of the adjusted p-value of each term. See also Figure 8—source data 1 and **Figure 8—source data 2**  Enrichment results of the genes in the consensus module (colored ‘turquoise’)

Genes (30): DGCR6, RAB9B, TMSB15A, ADNP, ZNF324, SEPTIN6, ACSL4, SERPIND1, NF2, NEXMIF, ASMTL, MAGEE2, CITED1, SIRPA, ZDHHC15, NIPSNAP1, TRMT2B, ZSWIM3, ZNF223, CCDC157, ZNF30, TOMM34, LARGE1, WFDC2, PRPS2, CABLES2, CACNA1I, PARVB, CCDC188, ZNF132
Column: elife-70779-fig8-data2.xlsx-Raw_enrichment_results-Unnamed_2774
Caption: of the adjusted p-value of each term. See also Figure 8—source data 1 and **Figure 8—source data 2**  Enrichment results of the genes in the consensus module (colored ‘turquoise’)

Genes (29): RNF215, ACOT8, CABP7, ADSL, ATRX, CTSA, RTL6, FXYD7, PABPC1L2B, GID8, TOM1, ZNF235, NF2, UPF3B, ZNF324B, ARMCX5, RTN4R, ZCCHC18, PDYN, RTL9, TMEM35A, TRAPPC2, MAGEE2, MOCS3, ASMT, ZBTB45, SNAP29, DGCR2, KCNS1
Column: elife-70779-fig8-data2.xlsx-Raw_enrichment_results-Unnamed_2775
Caption: of the adjusted p-value of each term. See also Figure 8—source data 1 and **Figure 8—source data 2**  Enrichment results of the genes in the consensus module (colored ‘turquoise’)

Genes (29): RASD2, MCHR1, GPRASP1, SYS1, CCDC157, SLC7A4, ZSWIM3, PABPC1L2A, ZNF335, PAK3, NUP50, SEC14L4, CABP7, PGK1, PWWP3B, DMKN, GLRA2, STK35, ARSL, ZNF233, RNF113A, ZCCHC3, CHRNA4, ZNF324, KCNG1, CLTCL1, MAGEE1, TIMM8A, ZNF74
Column: elife-70779-fig8-data2.xlsx-Raw_enrichment_results-Unnamed_2776
Caption: of the adjusted p-value of each term. See also Figure 8—source data 1 and **Figure 8—source data 2**  Enrichment results of the genes in the consensus module (colored ‘turquoise’)

Genes (29): TRPC5, GLA, SEPTIN5, RPS6KA6, TMC2, CCDC157, RADX, ZBTB45, SIRAL2, AP1S2, ZNF285, CTSA, RBFOX2, ATP9A, TMEM191C, PGK1, SLC12A5, GPRASP2, PIGT, SLC25A17, CHIC1, KCNQ2, SCARF2, ARSF, TMEM255A, SEC14L6, RNF215, NRSN2, UPK1A
Column: elife-70779-fig8-data2.xlsx-Raw_enrichment_results-Unnamed_2777
Caption: of the adjusted p-value of each term. See also Figure 8—source data 1 and **Figure 8—source data 2**  Enrichment results of the genes in the consensus module (colored ‘turquoise’)

Genes (28): SLC16A2, ST13, SLC35E4, KLHL22, UBE2L3, SEC14L4, BEX5, C1GALT1C1, WFDC2, ZCCHC3, ZNF335, CDH22, RNF128, NLGN4X, EEF1A2, GTSE1, FOXRED2, GPRASP3, ZFP64, GNB1L, SYAP1, IL13RA2, NOP56, RNF215, ZNF229, PROSER3, TRIB3, HDX
Column: elife-70779-fig8-data2.xlsx-Raw_enrichment_results-Unnamed_2778
Caption: of the adjusted p-value of each term. See also Figure 8—source data 1 and **Figure 8—source data 2**  Enrichment results of the genes in the consensus module (colored ‘turquoise’)

Genes (28): KLHL13, SEC14L4, TMSB15A, SLC12A5, ZNF180, CYP24A1, L3MBTL2, SLC35E4, GRIA3, CACNG2, YPEL1, NPHS1, PTPRA, TP53RK, CERK, RLIM, BEX1, ACOT8, APOOL, NRSN2, FRMPD3, STMN3, CSNK2A1, RTL10, OSBP2, STS, PI4KA, RBBP7
Column: elife-70779-fig8-data2.xlsx-Raw_enrichment_results-Unnamed_2779
Caption: of the adjusted p-value of each term. See also Figure 8—source data 1 and **Figure 8—source data 2**  Enrichment results of the genes in the consensus module (colored ‘turquoise’)

Genes (28): INPP5J, REPS2, GPRASP1, PVALB, ZNF711, NEXMIF, PVR, CDH22, RANGAP1, MAPK1, ZSWIM3, XIAP, SEC14L6, GNRH2, ARVCF, OSBP2, TBC1D22A, SHROOM2, PRPS1, TRIB3, TCEAL1, KIRREL2, DNAJC5, WDR44, DOK5, SERPIND1, SULF2, SRXN1
Column: elife-70779-fig8-data2.xlsx-Raw_enrichment_results-Unnamed_2780
Caption: of the adjusted p-value of each term. See also Figure 8—source data 1 and **Figure 8—source data 2**  Enrichment results of the genes in the consensus module (colored ‘turquoise’)

Genes (28): DCAF12L2, ZCCHC12, TOMM40, PPM1F, SLC35E4, LRFN3, GPRASP2, CBLN4, KCNB1, SCRT2, CHM, DRG1, DIAPH2, KCTD17, AVP, CTSA, CLCN4, SRXN1, ZNF512B, NAP1L3, NHS, ZDHHC15, TP53RK, TSC22D3, SNAP29, ZC3H7B, TANGO2, TAFA5
Column: elife-70779-fig8-data2.xlsx-Raw_enrichment_results-Unnamed_2781
Caption: of the adjusted p-value of each term. See also Figure 8—source data 1 and **Figure 8—source data 2**  Enrichment results of the genes in the consensus module (colored ‘turquoise’)

Genes (29): MAGEE2, PGRMC1, ALG12, SAMD10, AURKA, TMPRSS6, P2RX6, CCDC188, EIF4ENIF1, TEF, PTGIS, SULF2, SMARCA1, NAP1L3, SYNE4, CLPTM1, GPRASP3, RAI2, SCRT2, FAM133A, ZNF280B, OSBP2, UBOX5, HCCS, PCDH19, RAB9B, ZNF335, FAM110A, ACSL4
Column: elife-70779-fig8-data2.xlsx-Raw_enrichment_results-Unnamed_2782
Caption: of the adjusted p-value of each term. See also Figure 8—source data 1 and **Figure 8—source data 2**  Enrichment results of the genes in the consensus module (colored ‘turquoise’)

Genes (28): B4GALT5, ZCCHC18, OCRL, MOV10L1, SCML2, CSTF1, SSTR3, FASTKD5, PAK3, KCNB1, BEX1, STEEP1, RSPH14, PISD, TCEA2, SLC12A5, INPP5J, SLC7A4, DIAPH2, CSTF2, RSPO4, ALKBH6, MAGEE1, GEMIN7, FAM110A, RTN4R, MSL3, CSDC2
Column: elife-70779-fig8-data2.xlsx-Raw_enrichment_results-Unnamed_2783
Caption: of the adjusted p-value of each term. See also Figure 8—source data 1 and **Figure 8—source data 2**  Enrichment results of the genes in the consensus module (colored ‘turquoise’)

Genes (28): TMEM191C, UTP14A, CDH22, RSPO4, TMEM74B, TCEAL1, FAM209B, GNAZ, PANX2, DCX, DRG1, PRR14L, FRMPD4, LZTS3, OPRL1, ZNF74, ELFN2, CDKL5, PTGIS, CLIP3, DESI1, ATRX, PPP1R37, SPATA2, PCDH19, TRMT2B, PWWP3B, NKRF
Column: elife-70779-fig8-data2.xlsx-Raw_enrichment_results-Unnamed_2784
Caption: of the adjusted p-value of each term. See also Figure 8—source data 1 and **Figure 8—source data 2**  Enrichment results of the genes in the consensus module (colored ‘turquoise’)

Genes (28): SLC25A14, PDXP, DEPDC5, PGK1, LOC102724200, TMEM74B, RAE1, NKPD1, ZNF529, PRPS2, UBE2L3, SREBF2, SCARF2, EIF4ENIF1, C20orf202, CSTF2, DDRGK1, SH3KBP1, RADX, B4GALT5, TRPC5, BCAS4, TMEM35A, BCR, SEPTIN6, RAB9B, DENND6B, TP53RK
Column: elife-70779-fig8-data2.xlsx-Raw_enrichment_results-Unnamed_2785
Caption: of the adjusted p-value of each term. See also Figure 8—source data 1 and **Figure 8—source data 2**  Enrichment results of the genes in the consensus module (colored ‘turquoise’)

Genes (28): TIMM8A, TNFRSF13C, HTR2C, UPF3B, ADNP, MAP7D2, KLHL22, RNF128, LOC102724594, STK26, C20orf202, TRMT2B, SNPH, ZNF382, YWHAH, YPEL1, GCAT, DRICH1, PMEPA1, SPATA2, PISD, RPS6KA6, BLOC1S3, ZCCHC18, DNAAF9, TRAPPC2, PPP6R2, SULF2
Column: elife-70779-fig8-data2.xlsx-Raw_enrichment_results-Unnamed_2786
Caption: of the adjusted p-value of each term. See also Figure 8—source data 1 and **Figure 8—source data 2**  Enrichment results of the genes in the consensus module (colored ‘turquoise’)

Genes (28): RAB22A, TMEM35A, GALR3, SNPH, HDX, VPREB3, MOCS3, BCAS4, HS6ST2, RNF113A, PRPS1, ATRN, GLA, SMIM45, KLHL13, EIF1AX, KCNB1, FKBP1A, RBM11, RADX, PRR14L, SBF1, ZNF567, RFPL2, GLRA2, PI4KA, MAPK1, EXOC3L2
Column: elife-70779-fig8-data2.xlsx-Raw_enrichment_results-Unnamed_2787
Caption: of the adjusted p-value of each term. See also Figure 8—source data 1 and **Figure 8—source data 2**  Enrichment results of the genes in the consensus module (colored ‘turquoise’)

Genes (28): ANKRD54, MAPK8IP2, DRP2, ADNP, CNKSR2, CLTRN, ADISSP, FKBP1A, PPM1F, SLC2A11, PTGIS, TSC22D3, VAPB, SIRPA, SNAP29, APOOL, GPC3, DEPDC5, SEPTIN3, ZNF829, ARMCX1, SYN3, WDR44, MARK4, RHOXF1, KCNG1, NRIP1, RNF128
Column: elife-70779-fig8-data2.xlsx-Raw_enrichment_results-Unnamed_2788
Caption: of the adjusted p-value of each term. See also Figure 8—source data 1 and **Figure 8—source data 2**  Enrichment results of the genes in the consensus module (colored ‘turquoise’)

Genes (28): TCF20, KLHL34, ERCC2, AP1S2, SIRPA, ZNF711, HPRT1, B4GALT5, SLC16A8, TMEM255A, CABIN1, ZNF875, ARMCX3, ZCCHC12, ATP9A, GNAS, PDYN, ZNF280B, ACSL4, SHANK3, USP25, LARGE1, MOCS3, CDC25B, TBC1D8B, YWHAH, P2RX6, TIMM8A
Column: elife-70779-fig8-data2.xlsx-Raw_enrichment_results-Unnamed_2789
Caption: of the adjusted p-value of each term. See also Figure 8—source data 1 and **Figure 8—source data 2**  Enrichment results of the genes in the consensus module (colored ‘turquoise’)

Genes (28): SYAP1, CHODL, PDYN, ADORA2A, TMC2, ARMCX2, ACR, PGRMC1, KCNG1, RFPL2, DIAPH2, PAK3, RRP7A, C1GALT1C1, SPATA2, POLR1G, SMPX, GNAZ, TOM1, ZFP64, PRPS1, EDN3, GLA, AP5S1, RTL8B, SLC7A4, ZNF569, BAIAP2L2
Column: elife-70779-fig8-data2.xlsx-Raw_enrichment_results-Unnamed_2790
Caption: of the adjusted p-value of each term. See also Figure 8—source data 1 and **Figure 8—source data 2**  Enrichment results of the genes in the consensus module (colored ‘turquoise’)

Genes (29): MBTPS2, TMEM184B, ATP9A, PCDH19, TSHZ2, PACSIN2, NOP56, BEX5, PLCXD1, RASD2, NKRF, TMEM191C, BCAS4, GRIA3, RTL8C, BCR, ARMCX1, TRPC5, PANK2, FOSB, STK35, UPB1, ZNF570, ARMCX3, LSM14B, SYN3, RBBP7, TSC22D3, NCAM2
Column: elife-70779-fig8-data2.xlsx-Raw_enrichment_results-Unnamed_2791
Caption: of the adjusted p-value of each term. See also Figure 8—source data 1 and **Figure 8—source data 2**  Enrichment results of the genes in the consensus module (colored ‘turquoise’)

Genes (29): SEPTIN6, SS18L1, SMIM10L2B, DCAF12L2, ASMTL, PTPRA, UBE2L3, TMC2, APP, CSTF2, ZNF793, ADNP, REPS2, RTN2, TMSB15A, RNF24, LARGE1, ACSL4, HTR2C, BEX5, PTCHD1, ARMCX3, ZFP64, KCNJ4, CYP24A1, TTLL1, VPREB3, FOXRED2, SGSM1
Column: elife-70779-fig8-data2.xlsx-Raw_enrichment_results-Unnamed_2792
Caption: of the adjusted p-value of each term. See also Figure 8—source data 1 and **Figure 8—source data 2**  Enrichment results of the genes in the consensus module (colored ‘turquoise’)

Genes (29): ARSL, GRK3, SLC2A11, TOM1, EIF2S3, MCAT, DOK5, ADRA1D, TRMT2B, HRH3, MOCS3, OPA3, CYP24A1, NOP56, RAI2, ARMCX2, JOSD1, ZNF540, CACNG2, YPEL1, GPRASP1, GNRH2, TMSB15A, ADAMTS5, UPF3B, SMIM10L2A, SMARCA1, IL13RA2, PAK3
Column: elife-70779-fig8-data2.xlsx-Raw_enrichment_results-Unnamed_2793
Caption: of the adjusted p-value of each term. See also Figure 8—source data 1 and **Figure 8—source data 2**  Enrichment results of the genes in the consensus module (colored ‘turquoise’)

Genes (28): PDK3, CABLES2, PVALB, CABIN1, KCTD17, PTPRA, DNAL4, RASD2, MAPK1, KLHL13, GPRASP1, TIMM8A, TTLL12, OCRL, AVP, PRNP, GPRASP2, FHL1, SEZ6L, ARSF, RNF113A, KCNG1, DOK5, CBLN4, HEMK2, SCML2, QPCTL, TRPC5
Column: elife-70779-fig8-data2.xlsx-Raw_enrichment_results-Unnamed_2794
Caption: of the adjusted p-value of each term. See also Figure 8—source data 1 and **Figure 8—source data 2**  Enrichment results of the genes in the consensus module (colored ‘turquoise’)

Paper: PMC9005191 (part 157 of 167)
